Paper: PMC11892499 (part 3 of 5)
Gene lists read by software from the paper's tables and supplementary files (Rummagene). Names were converted to human gene symbols, whatever the organism studied; row order is not kept.

Column: ADVS-11-2404510-s002.xlsx-Table_S2-Unnamed_13
Genes (2363): YIPF4, ERGIC1, PILRA, IMPA2, RPS19, MKLN1, ANAPC1, SLC20A2, ZNF91, ACO2, ZNF518B, CCDC32, SIX4, UBE2G2, FXR1, VPS33B, XPO1, VPS13C, JAK2, MEIOC, HSPA9, TTL, WDR6, XPNPEP3, MLLT6, EIF3J, RHOB, PLAGL1, CADPS2, NAA50, FADS1, DYRK1A, ZNF384, ALDH1A1, ADGRB2, COL27A1, ZNF621, ANKIB1, SREK1, ELF1, ENTPD5, FER, BRD10, PHLDA1, KIF1A, SFSWAP, H2BC5, JAK3, ARL17B, SACS, NSD1, NACA, WDR82, UBR7, ATP2B1, TNFAIP2, UBE3A, NKTR, SHROOM4, FRMD4A, TMEM45A, APBB3, TREH, KCTD18, MRPL19, IRF2BP2, PCNX4, VPS39, C6orf47, NUTM2B, PPIP5K2, KIAA0586, UBB, RPS11, NDST1, ZSCAN29, STXBP3, CNOT10, EXTL2, BAIAP2L2, COL13A1, ACTR1B, HELZ, SETD5, NBR1, IRF3, THBD, USP37, RNF168, PIH1D1, KCTD2, COL6A2, SBF1, ANTXR2, ABCA2, PRKDC, TOR1AIP2, SAR1A, TMCO1, DDAH1, ZFP30, B4GALNT2, NDRG3, SNRNP70, DYNC1H1, PANX1, SCMH1, TIA1, DTD1, APAF1, JMJD7-PLA2G4B, CCNH, SHC1, DMAP1, NCOA5, SMARCB1, NCOR1, CEPT1, SHISA2, MTMR11, SESTD1, BCAP31, HNRNPA0, DNAJA2, IFI44L, PXMP4, PAXBP1, ZBTB7B, ZSCAN12, RALY, KMT5B, ADGRA3, MEX3C, MARCHF6, EYA3, ANKRD26, ACTG1, MBTPS1, JAK1, TNRC18, ADAMTS2, CHST2, CNTNAP2, KCTD12, IL15, RHOT1, NUCKS1, GFRA1, MKNK2, NFIC, GALNT10, PAPOLG, ZFHX4, ARL5A, DCAF16, PTK2, COXFA4L2, ATXN7L1, SRSF5, GOLGA1, MYO9A, CSPP1, TMEM167B, NOVA2, ZNF207, ADGRL1, ROCK2, PLCXD1, SUGT1, CACNA1C, ZSWIM8, HTT, RANBP2, TTF2, SULT1C4, NKD1, ALG1L2, FKBP9, FLRT2, TP53INP2, PRICKLE4, PDGFRA, POU5F1B, ARID1A, SLTM, TIMCC, DST, JMJD8, NEK1, TMX4, TBX3, RABEP1, CCDC200, HIPK2, ANP32B, MAGED2, ARPP19, EIF3C, SLC39A9, AHI1, PTEN, C1QC, AGRN, DDX19B, BAZ2B, RHBDL3, ZNF793, TUBB3, RBM39, TUG1, CRIP1, CAPN2, HMCN1, VCAN, RMND5A, BCL9, MAP3K2, ZNF33B, SPICE1, KLC4, PDS5A, TPCN1, LTA4H, HP1BP3, ZNF587B, FOS, MRC2, BLZF1, ZNF7, POSTN, MIA2, APCDD1L, UNC5C, CCP110, PDCD2, RBMX, FAM177A1, IGFBP3, FMOD, CCNYL1, ZNF532, OGG1, ASAP2, PLEKHG1, COQ8A, SUB1, RPS26, ANKRD28, ZEB1, RPS15A, HIP1, ZNF664, SACM1L, THUMPD1, PTBP3, BMP4, PIP5K1A, TSC2, MBD6, RNF215, NUDT3, ZNF251, THOP1, MEST, ARHGAP31, MAU2, ARIH1, WASHC4, SEPTIN6, LRIF1, ETV6, ITFG2, TMTC2, GLUD1, PIAS2, PCDHB9, MBP, KIF11, SACK1D, TMEM9, ADI1, NDUFA12, NOS1, MRPS6, G2E3, XXYLT1, SKIC8, JAG1, AFF1, SYCP2L, TBC1D16, C3, RPL39, PRAF2, ZNF335, TUB, RABGAP1, RPL14, DDAH2, MARCKSL1, MPV17L2, HNRNPH1, MEF2A, MMP14, RPN1, ATP5F1A, BTRC, OGA, CDC73, DRC5, IFIT3, IL12RB1, PHLDB1, ZDHHC11, MTPN, BEX4, THSD4, IFNLR1, PABIR3, ZBED4, NAP1L1, CPNE3, OCLN, CRLF1, DCAKD, TARBP1, TES, COL1A1, STUM, PEX26, N4BP1, TIMP3, NRP1, TELO2, FOXP1, ITGB8, LARS1, ANKRD11, TAF15, SLC25A30, EFNA5, RNASEH2B, KDM6A, RMDN2, DDR2, AGO2, RBM47, TLN2, COL5A1, NFE2L1, PRLR, C11orf58, ARHGAP35, CAPNS1, NFATC3, KDELR2, SCAPER, BACH2, PLOD2, TAF12, NAV2, KBTBD11, RAB1B, ZNF496, MYH9, ZBED6, YWHAQ, NSUN3, UGCG, RTL6, TMEM68, SLC49A4, SENP7, ATP6V1G1, ZSWIM6, MATCAP1, UBA6, SHPRH, DNMT3A, ZNF407, CDC42BPG, TAOK2, PCDHB10, SDHAF2, CLIC4, AHNAK, VPS37B, IMMT, XRN1, DARS2, AAK1, CTCF, PEAK1, SLC35B4, ZBTB37, C1orf198, ZNF644, SFI1, FNBP4, MCL1, FRA10AC1, STT3A, OSBPL9, ANKRD50, PTPN11, UBQLN2, DNM1L, TBX19, CSRNP2, NUTM2A, CREB1, ADGRA2, PSME1, CCND2, KAZN, ZNF433, PFKFB2, RPS6, CCNT1, ZNF510, YEATS2, HEXIM1, CPED1, S100A13, SPATS2L, TMEM184B, TGFB3, MIA3, CTSB, TAX1BP1, TBL1X, INTS8, CRLS1, EIF3I, BDP1, CPT1A, HSD17B4, AFF4, CCDC85C, HELB, ZBTB21, UBE2O, RPL3, RXRA, PFKM, ROBO3, ZDHHC20, GIT2, EIF3K, MRC1, NES, KLHL5, TSPAN3, PAFAH1B2, OCRL, MTHFD1L, USP4, SFT2D2, ABCC5, EVC, PDXDC1, GCNA, YWHAZ, ANKRD36B, RPL27, NRBP1, CYBB, SNX13, FRY, DDX17, GPI, RALGDS, IGFBP5, GRK2, UBE3B, MAD2L1BP, AQP1, SLC44A1, DHX32, COL22A1, ATRX, PRIM1, CDKN1C, GPRC5A, TMEM205, ANAPC4, ANAPC7, AKAP9, COBL, HOXB8, NOTCH2, ARPC4, CORO1C, NT5E, MAMDC2, AGO3, BCR, ARPC3, ZFP36L1, CCBE1, UBE4B, FBLN2, PDCD11, UBC, FN1, SYP, RBM43, PDCD10, IGFBP4, PTPN13, HNRNPH3, RUNX2, ATF2, FCGR2B, PHRF1, LAMB1, CDC42BPA, ZEB2, PNN, GOLGA3, SKP1, RSRP1, CFAP300, SPRED2, FAM8A1, SET, EPHB4, NDUFA13, FKBP10, CD59, FGFR2, THOC2, GNA12, SRRM1, FAM53C, PDE4D, JMJD1C, PRR14L, DNAJB11, ILF3, RICTOR, PPME1, SGPL1, PTPN4, STAT3, FUBP1, ZSCAN18, LRP1, TAF1D, MOB1B, PDCL, GPBP1L1, COL5A2, CCNK, STRN4, PPM1J, NUDCD3, YIPF5, EXOSC6, MEF2C, ATP6V0A2, PRICKLE1, MUC6, ACOT9, NR4A3, CALM2, RPL7L1, CHMP2A, PTGR3, DDX11, CLCF1, FBXL5, CHM, KANSL1, ILRUN, PIGA, HTATSF1, RPS23, PALD1, LIMA1, MSL1, SUPT5H, RAB3GAP2, MRPL21, ZNF654, TANC1, THOC5, PHLPP2, SRSF1, KDM1B, TLE5, FKBP1A, ATF7IP, PRMT7, DDX21, TGFBI, SESN3, WDPCP, SUSD2, GNG7, ITGB1, PPP1R37, PKD1, PSMC2, METTL13, HYPK, PLEKHA2, MED13, SERPING1, IER2, CBX5, UMPS, SPART, FBXO25, MAPK8, UFM1, TCHP, DNAH14, CD40, ATM, EIF2S3, PTBP2, RNF5, MKI67, DCTPP1, HR, BANK1, SLMAP, CREBBP, ZDBF2, L3MBTL1, CD81, SRRM2, ZNF25, NSMF, ZDHHC9, LETMD1, HEY1, ADAMTS6, PPM1K, RPS2, MED8, ZNF331, MARK2, CCDC144A, TNRC6A, KMT2A, ADD1, GABPA, ITSN1, PTPRU, ZNF785, FAT1, ESF1, CCSER2, ACVR1B, ZNF8, PRKCI, RUNX1T1, SEC24A, RAD50, RNF145, TMBIM6, AFDN, PBXIP1, SLC25A46, TASOR2, POGZ, PLEC, DAGLA, CRTAC1, UBQLN1, GAPDH, GABBR1, HYCC2, IL3RA, GRHL1, GFER, DDX52, ZC3H7B, TTC21B, DPP3, AHNAK2, MTF2, RNF220, MYL12A, STARD7, CANX, CPAMD8, OBSCN, SOX9, SRPK2, MAP4K4, QRICH1, KDM5A, HSPE1, STRADB, PSD3, TCF7L2, KHDC4, ZNF234, ANTXR1, INAFM1, SH3RF3, CFLAR, DCAF8, CRYBG3, CELF1, MEGF8, SUN1, C1RL, BTN3A3, FZD4, YLPM1, LTBP4, PRKCA, LMNB2, EEA1, FABP5, PPP1R13L, ZNF71, SDC2, ITGB5, FTH1, TOB2, UGGT1, UBA2, NOL4L, NEMF, WDR75, GNL1, NUDT21, RFX5, SIN3A, FAM111A, NAIP, TSPAN13, RHOH, NUCLEOLIN, SON, MAP4K3, GOLGB1, ARL17A, C22orf39, HSP90B1, RCAN1, KCNQ3, PCNP, DNASE1, ITGB1BP1, CCDC89, WASF2, MACO1, CTBS, BTN3A1, TMEM230, CCDC50, TENT5C, HUS1, STRN3, TNRC6B, PNISR, SIDT2, ZNF106, WDR77, CNN3, PPP1R12C, ELOC, CEP350, AP3B1, LMO1, RBM23, CCNB1, IKBKB, H3-3A, CYTH3, GM2A, MMP16, FAM199X, MINDY4, LARP4B, WNT5A, UBE2Z, N4BP2L2, ERN1, TRADD, ACAP2, IRAK3, RPL9, MX1, TMEM161B, GRB2, SLC25A36, INO80D, RORA, ARID2, CAPRIN1, NVL, MIB1, ALOX15, DYNC1LI2, ADARB1, RYBP, CA12, MSI2, CCDC91, IL1R1, GPS1, TNKS, TVP23C-CDRT4, ECHDC1, SPAG9, RIMKLB, MFN1, BICD1, KLHL12, UQCRB, KAT8, YBX3, PTPA, GK5, KIRREL2, FLI1, WIF1, INPP4B, AARS1, ZFHX3, MSN, WWTR1, DHX8, TRIP11, ATP2C1, CTNNB1, KLF8, COPS2, EPB41, JUP, FGFR1, XPO7, MBNL1, SPNS1, PRPF38B, RPL15, TMEM59L, CSF2RA, KPNA4, YY1AP1, LMBR1L, INTS10, ARSD, BLTP1, CCND3, TDRD6, AGFG1, LAMA5, COL18A1, HHIP, MPRIP, SYNE2, CNTNAP1, GTF3C6, STAG1, NSMCE2, SMAD4, RBM5, TRIO, LAMA2, UBE2H, GXYLT1, NCAPG2, HNRNPR, AMD1, BCORL1, APOL3, QKI, PATJ, NFIB, DDX47, SEPTIN8, RLIM, SH3PXD2A, TMED4, CTDSP2, ZC3H6, TGFBR2, ACTB, RCN2, SLC12A4, NEK4, NELFCD, SAMD14, ARMC7, RBM12B, IARS2, FAXDC2, LMNTD1, MGA, TMSB4Y, GRSF1, ATXN2L, GNAS, PABPC1, SFPQ, VARS2, TNS1, RSL1D1, LRBA, ABR, POLR2A, RTF1, DUSP1, ASH1L, MAP4, CNOT1, HHAT, RAC1, RPS6KA5, SYNRG, ATXN1, SPECC1L, LIX1L, TNRC6C, ARHGEF12, ANKHD1, PHKA1, EXOG, SMCHD1, RAD21, ATF7, GRK5, HERC2, BCLAF3, STAT6, TNKS2, EIF2AK1, TP53INP1, SDHC, CSNK1G1, HGS, KLHDC4, VPS13A, DDX6, CSNK2A1, ATP7A, PCDH18, MMUT, ZMYM5, TJAP1, RALGPS2, SFRP1, HSPA8, IREB2, EMP2, SLC35E2B, MAST2, GRAMD1C, LRRC41, VOPP1, KIF26B, CCND1, EXOC4, RPS24, HSPA5, MRFAP1, ITPR1, GALT, TDRKH, SYF2, DIS3, DOCK8, ZNF483, CD164, ERCC6L, SDR16C5, RIPK1, MYOM1, ADGRE5, LRP10, ZMIZ2, CLIC1, TCF3, BRK1, HDLBP, PPFIA1, SEMA4G, SMC1A, GOLGA8B, PRPSAP1, VPS4B, PAIP2B, TERF2IP, NFIL3, LPP, MYO15B, ERLIN2, ZNF624, KRT14, PLA2G4B, ZMYM2, POMK, OFD1, FERRY3, SRCIN1, TRAM1, DIAPH1, EIF2AK2, ERAP2, ABL1, OCA2, FOXJ3, FBXL20, AP2S1, KLHL36, RAD17, MYH10, RPL38, MAP1B, SLC9A8, HMGN1, FRG1, ATG4C, SHQ1, PPP2R5E, MITD1, SETD1B, TRIM2, ZNF526, USP34, PIAS1, KIAA1549, TCERG1, MRPS25, SPTLC3, TOMM20, UBE2J2, USF3, WAC, MTOR, LCORL, DDX27, THAP3, PPP1R15B, JMY, NR2F1, NISCH, KIDINS220, ZNF623, KDM4B, PLP2, DAZAP1, GDI1, ATP9A, SDCBP, FMO2, CERK, FLOT2, HOXC6, VIM, ZKSCAN1, C9orf40, ZNF862, NBPF1, AGPS, EIF3L, TTC28, HACL1, NCSTN, KDM4A, CMTR1, PHIP, SIAE, PDHA1, LYZ, SSPN, CMTM4, CRISPLD1, PHF20, PPM1D, STK36, ENAH, NAA30, CD302, PPP1R14C, PLEKHM3, SMARCC2, CSNK1A1, STK25, NUDT4, RPL23, ARID1B, ZDHHC15, HOXB2, WRNIP1, KDELR1, FOXK1, UBXN7, MAGI1, HOOK3, PRKAA1, C17orf75, PDZD2, CNTLN, PDIA6, BRD2, ORC4, EDNRA, SUPT16H, LAPTM4A, ZNF382, APPL1, KMT2D, BMP7, PRPF8, FLG2, CPSF6, BORCS5, AGBL5, RBM12, FAM133B, MEOX2, HNRNPU, SQLE, PCNX2, DSE, UQCRC2, ABCA6, POFUT3, MCM3, EPM2AIP1, SULT1B1, PPIB, SUGP2, KDM5B, ZC3H4, RTN4, H2AZ2, TTC33, SETX, MAGT1, HERC4, OR3A2, PTBP1, RB1CC1, AUTS2, NONO, KLHL15, FRRS1L, ZNF304, NIPA1, HNRNPUL1, RBAK, POLI, DROSHA, PPP1R9B, MACF1, DUSP3, SEC14L1, DNAJC16, DPYSL3, DAAM2, COQ8B, SORT1, KRAS, PCNX1, STARD9, PKIA, DDX56, ZNF266, SARAF, RBM28, PIGN, PDLIM2, RCBTB1, EFCAB14, ZNF569, ZMAT1, TMEM64, FAM32A, TP53I13, ANAPC5, TCF25, SDC3, UBR5, DMAC2L, RBM25, NUP153, TMPO, CPPED1, EIF5, STXBP4, ATXN2, SEPTIN7, RPS25, NSMCE1, CLN8, CTNNAL1, FOXN3, DHX38, HMGB1, KDM3B, NEK7, TTYH3, ZFAT, SHC4, SPG7, MLEC, CHTF8, FKTN, AVL9, REST, NFIA, FAM229A, PGM2L1, RP2, PNRC2, SLF1, HTD2, MAST4, MAPK8IP3, STK10, GDAP1, THOC1, SYNE1, HUWE1, CLASP2, EIF4A1, CERS6, GLT8D1, NCOR2, AMER2, MATR3, SRSF10, MTCL2, MYL12B, MTPAP, GPC4, ASXL2, SNTB2, TXNRD2, FBN1, ZRANB3, SSU72, OTUD4, KDM2B, CUL5, MBD5, ABHD18, TRERF1, TIGD3, HLF, EIF4B, SMU1, DDX5, ZNF557, RPL8, TFDP2, CPT1C, DGKH, PLXNA4, ZNF462, TOP2B, PPP4R3B, SZRD1, PURB, ZNF316, TRA2A, RUNX1, SASH1, SIPA1L3, EEF1D, PLXNB2, CCDC88A, CD44, SH3BGRL, SELENON, ZNF608, NUDCD2, CSNK2A2, BMP5, GVQW3, FBXW11, MIDEAS, PSMD7, NIPBL, MEF2D, CEP295, ARPIN-AP3S2, SEMA5A, WSCD2, ZNF606, PCDH7, GNE, MTG1, DZIP1L, BRAF, ZNF711, PCSK5, IARS1, PDIA3, PREPL, DCN, TRIP12, HNRNPK, TMEM33, ELF2, CDKN1A, MTMR12, KHSRP, RAB11A, TBL1XR1, ARMC8, CELF2, TANC2, EPOP, ST13, GON4L, KANTR, ALG14, MXD4, ADGRL2, GNPTG, ALK, SRGAP2, TTC3, AP1S2, NFIX, XPNPEP1, SS18, TPP1, SCRN1, POLK, HNRNPD, PIGG, COX6B1, EIF1AX, ITPRIPL2, TRIOBP, TMSB4X, PHLDB2, PREP, RPS9, TTBK2, FBXO42, ATP11A, NUMA1, RMDN1, KLC1, NRP2, KLHDC1, YIPF6, TMEM168, EMILIN3, ZC3H7A, IRS1, TCF20, EXOC7, STC1, RBM33, CCDC102B, CHMP7, ADAM12, ETFDH, ADGRE2, SLC38A2, BOC, NLGN2, TAF1, SP110, ITGB4, DUX4, COL4A5, METTL2B, YAP1, MED23, CAMTA1, NHLRC3, ARHGAP29, STAG3, UBR1, POGLUT1, CTSA, RAB11FIP5, RPL37A, BICC1, ZNF682, EEF1G, THAP11, KMT2C, PALLD, GOLM1, RPRD2, ITM2C, TICAM1, CERS4, XIAP, ACTR3, TXLNG, CDON, C2CD5, G3BP2, BPTF, GCC2, ATP10D, SPTLC2, CD47, TNS3, ARPIN, DNAJB6, HELLS, CAPN12, EEF1A1, APP, HECTD2, DIPK1C, TTN, PSPC1, SIK3, C5orf24, NPTX2, NUP155, ZC3H13, HNRNPA1, PGAM1, TNC, BCL7A, RO60, HMCN2, ACBD6, APBB2, COL4A2, CTTNBP2, UBE2W, SPTBN1, ZNF33A, MXI1, SERF1A, BHLHE41, CPXM1, TPGS2, PEG3, SULF2, ZNF667, BCCIP, CERCAM, MACROH2A1, EHD2, TPR, HSPG2, BZW1, SLC6A15, SH3BP5L, SLC4A2, NUBPL, BANP, SPAG17, SRP9, XPOT, ITM2B, SAMD5, SLC9D1, MIPOL1, MN1, GNB5, CCL28, EIF4A2, SPG11, COPA, EN1, UBE2Q1, UBR4, MRE11, WSB1, FARP1, RPL34, CLOCK, SAT1, PLCH2, SRSF11, LONP1, TCF12, INHBA, MCTP2, MANBAL, PUM2, GSE1, ADD3, PHF1, RPL32, ACTR6, PAFAH1B1, CDC50B, LRPPRC, CBX6, NBEA, GSN, ERBB2, PTPRG, CDK10, ARK2N, CCDC57, PJA2, OGFOD3, CHMP3, BRD3OS, AP5Z1, CASK, TAS2R19, BNC2, ITGA5, TSPYL5, P4HA1, RAD18, FBXO48, ATG10, YME1L1, ANO6, ZBTB20, FAM222B, RBMS3, ZNF451, ZNF292, RETREG3, RBBP4, MAF, ANKRD36C, NFAT5, LATS1, OXCT1, ADCY6, ELK4, CA2, LBH, SLC25A39, CEP97, DNAJB14, KCNJ6, POMGNT1, FCRL4, SDK2, ADCY2, SLC6A11, CDAN1, R3HDM1, ZRANB2, LRRK2, SERINC3, EPOR, TXNIP, CMIP, EML4, LRIG2, KPNB1, ZNF518A, PRORP, ZNF875, SYT1, SNX18, ACVR2B, HIPK1, LUC7L3, SESN1, ZNF436, CCNI, AEBP1, ELP3, CACFD1, RC3H2, RPL19, ACADM, EEF2, TIMP2, CCZ1B, EP400, TC2N, MRPL45, ZNF264, WBP11, GTF2IRD2, MINK1, TULP3, CACNB4, PLEKHH3, SEMA3C, BCL9L, TRIM44, TTC19, HOOK1, ESYT2, TMED7, EHBP1L1, RC3H1, OLFM1, MSANTD4, RBM20, SLC41A1, ADAMTSL3, MSH6, ARL2BP, PTPRB, BAZ2A, NTRK2, PTGES3, IAH1, MDM4, C6orf62, EP300, SPATA22, PHKA2, HAUS3, BCL11A, VAV2, ZFP91, ERI3, TBK1, IFIT5, EGFR, KMT5C, LAMC1, RGL2, MED13L, IL17RA, COL6A3, RPL17-C18orf32, PCBP2, NRDC, EDA, FAM168A, GALK2, RHOT2, NPEPPS, SMARCA1, PIK3C3, STS, RGPD2, LYST, VEGFA, SEC16A, MMP2, SF3B1, WDR74, PPFIBP1, POU2AF1, CNP, CLK4, MROH7, APLP2, RBM45, EPN1, TRPM7, HOXC10, ZNF138, SLC1A4, OSBPL8, TUBGCP4, PAM, BRD4, HMGCS1, AGAP1, BCAP29, RBMS2, GNB1, MLLT3, ADAR, ASTN2, NFE2L2, MTERF1, CLASP1, SERINC5, KLF13, SMC6, AGO1, CHST11, IL6ST, SNRNP200, ZNF780B, COPS6, MARCHF7, RBBP5, WNK3, PCSK7, EVL, NSL1, CHD2, MYLK, KDM3A, TMEM132A, USP22, DLG4, SEPTIN10, ZBTB8A, SCAF11, RACK1, H1-0, EPHA3, TGFBR3, SUGP1, SYNCRIP, ZNF93, POTEI, TTC17, RUNX3, EPB41L1, ZDHHC13, LMAN1, CBR4, CAMSAP2, MIEF2, RPL29, APCDD1, ATG101, OGT, RAB34, REL, ZNF609, ADNP, INO80E, ZNF839, CRLF2, OR51G2, CCPG1, ATF6B, LINGO1, DAB2, FBXW2, IRX5, ANKRD40, BGN, POLR2M, NGFR, TBC1D4, NUP160, DMAC1, CIRBP, THRA, NLK, BIRC6, PLK4, ANAPC16, HEMK1, NF1, S100PBP, CASP2, LIMD1, SNX29, MED15, SERBP1, CUL7, MINDY1, ARMCX1, HNRNPA2B1, MAP4K5, LRRN2, ANKHD1-EIF4EBP3, KCNMA1, PTMA, TOR1A, TSNAX, MXRA7, UHRF2, GPCPD1, ZNF638, SLC16A2, TBX18, NEBL, HIBCH, MAN2B2, PCYT1A, STMN1, ARMCX5, ZHX3, PWWP2A, OPA1, LEMD2, PEBP1, UTP4, TMEM178A, SPTAN1, COL6A1, MAVS, CLSTN2, RIT1, FAM135A, SZT2, FBXL2, SP3, ABRAXAS1, DCLRE1A, WDR27, SUDS3, COL23A1, SLC2A11, DAG1, N4BP2L1, TRAK1, FAM20B, RAPH1, DMXL1, MTX3, AP1G1, RNF19A, CCDC88C, PWWP3A, ANKRD10, BUB3, PCDHGA1, DLX5, SPARC, SPPL2A, UPF3A, TMEM42, NECTIN4, RBCK1, LARP1, NUPR1, DCTN4, NUP85, CNIH1, PLEKHG2, RBM17, ELP2, POLR1A, CDC42SE1, NUP50, RARB, ARL5B, IBTK, ZNF618, ANK2, PTGER4, CTNNA1, TPP2, ERCC6L2, TTLL2, PARM1, GOLM2, ZNF75A, PER2, DNAAF9, ZCCHC24, PPP1CC, OSBPL2, UAP1, AFF3, FSTL1, CHMP1A, KRABD5, RIC3, NUP43, DUSP19, PHF14, WDR73, VPS37C, GNL3L, ABCF3, PTCH1, TTC14, CEP57L1, NSF, ATP6V1F, FBXL3, MIER1, PARP6, RPL7A, PDE4A, NCAPD2, NEDD4, RRP1B, KLHL42, FZD1, MIMS2, PMM2, USP15, VMP1, AKAP11, KIF1B, DOCK11, TPM4, CYP26B1, PLXNA3, CHTOP, NR2F2, TSC22D3, FUS, MKNK1, SMG1, PCMTD2, MARCKS, WDR33, KMT2E, EYA1, HECTD1, TRPS1, TK2, CDC5L, PRICKLE2, PDE4DIP, RBP1, SUGCT, NUMB, KCNQ5, DNMT1, SLC25A6, CDK6, MTR, MEX3A, RNF24, MON2, PKN2, MAPK14, ZFYVE26, FNDC3A, TAB2, SGTB, SMC3, PPIP5K1, TAOK1, AMFR, TANK, HHIPL2, LUZP1, ODF2, ETNK1, LRRC75B, MXRA5, SIDT1, STRADA, CENPF, SIX1, PCGF3, TLE1, CUX1, DNAL1, GOLT1A, COL4A1, SCNN1A, LDAH, AKAP13, BHLHE40, RNF26, CDK14, CUL4A, MYO10, SRP19, ADAM17, AKAP12, SLC30A9, CLTC, DICER1, COL8A1, HDAC2, NTNG2, PNRC1, KAT5, VSIG10, VPS54, C19orf47, LMBR1, ISY1, MICAL3, NUFIP2, SAMD9L, TTC16, CHD9, MOB1A, RPL41, SLC29A1, NTRK3, MCCC1, CAPZA1, EWSR1, ANKRD12, ARRB2, CEBPA, TRO, RFLNB, SEC23A, CNRIP1, TUT4, CNOT9, ANKRD36, FXYD6, MMS19, TLCD3B, GLI3, TAF9, DDX24, WDFY3, DCAF6, CCDC93, BRWD3, USP16, MAP1A, SOS1, PWWP3B, ZNF141, SSBP2, PXDN, SUCO, RERE, ATN1, PHKB, SPCS2, TAPBP, SYT11, KPNA1, VPS13D, BASP1, MYCBP2, OXA1L, FAT3, TRIM3, CCDC80, RBBP9, COL3A1, VPS4A, STK4, KIF1C, PRRC2C, NMNAT3, KRT80, DCLK2, CPLANE1, CCAR1, CACNA1A, SFTPB, CD46, RBM3, GOLGA4, TSLIG3B, ZNF217, ZNF146, SBNO1, CEP57, HEXA, USP33, TBCA, KPNA5, GLG1, PKMYT1, SFXN3, ZNF714, HSPH1, CHD3, ASAH1, DDX46, PURA, USP9Y, PCDHGB6, PIP4K2B, INF2, BCLAF1, ZBTB25, FKBP14, VGLL4, POT1, MIS18BP1, CACNA1D, TFG, PHF21A, RPL10, CELSR1, ROGDI, LCOR, MRPL32, PPIAL4G, CEP63, GORASP1, ROBO1, SATB1, BMPR2, SMARCA2, CEP85L, CDIN1, ZNF652, PPP1R1B, RNF152, SUMO2, URGCP-MRPS24, LMO7, MYO1D, NHLRC2, NSD2, NBEAL1, NEMP2, MAPKBP1, DEF6, KIAA1958, GOPC, IDH1, DCHS1, SS18L1, CERS3, FOXO3, PRR13, WDR59, VCP, LRP8, HMGN4, FTL, DNAH11, PHACTR2, GUCD1, RPL11, ZNF587, SLIT3, CDC42BPB, FBN2, LRRC37A3, PDXK, PCDHB14, PIGM, HSPA4L, PIGQ, CKAP5, SNX27, PPIL2, TENM4, OLA1, ABCD4, ZNF891, TOMM40, DEK, SCML2, ALMS1, TNFRSF19, TRA2B, LTBP3, TJP1, PIK3CB, HPS3, PGRMC2, H3C10, ZNG1A, ZSCAN21, ZNF44, FCF1, SRSF3, MED28, NDUFA9, RNF213, HPS5, AASDHPPT, TM9SF3, ADAMTSL1, NPIPA8, EIF4G2, RMI2, PAX5, REV1, LHFPL6, RPS10-NUDT3, NRIP1, MALT1, MGAT4A, DCAF1, CCDC117, MRTFB, RIC1, GINS4, WWOX, ELMOD2, RBPJ, WASL, POLR3C, CRK, NHSL1, ZNF703, MYOCOS, SCARB2, PTGDS, TBC1D20, OPN3, CNNM4, SEC31A, FGFRL1, POLG, PRKACA, LAMA3, SENP6, PARG, SCP2, FPGS, CLIP2, TOP2A, EZH1, HIF3A, PLCB2, DEPDC1B, PIGX, ST6GAL2, BRWD1, FPGT-TNNI3K, EIF4H, HTRA1, ARHGAP5, GTF2I, ATAD2B, CSDE1, TTLL3, GKAP1, RSF1, INSR, ZNF830, TGIF1, ETS2, BRIP1, NRG3, TRAPPC9, ATXN7L3, CALML4, DIPK2A, TASOR, GDPD3, NPM1, MPDZ, SLCO3A1, DYNLL2, ACCS, R3HDM2, SGCE, ITPR2, FRAS1, DPY19L1, G3BP1, GCN1, RPS27, MRNIP, CEP170, MLH3, SLC26A11, KLHL24, RPL22, EIF3E, LIG3, ZFAND5, PIAS3, RPA2, SLC4A7, DPYD, PPP6R3, UBN2, ZMIZ1, ZNF26, TPM1, EEF1B2, GNG12, UNC79, PELI2, BTBD3, RPL13A, YPEL5, VWA8, OXTR, MORF4L1, MEAK7, DDX31, PARP10, ENO1, ARMH3, SLX4, NPIPB5, TMBIM1, METTL6, MPHOSPH10, TNPO1, THBS1, UBR3, C1GALT1, MZF1, ROBO2, MID1, HIVEP2, KIAA0232, SNED1, FLNA, DERL1, ICMT, HEG1, SHLD2, UBE2V1, RBFOX2, CXCL12, ABLIM1, SRGAP3, NDUFV3, GRIK3, RPLP1, PDLIM5, PIK3R1, CCNL1, PMPCB, IPO7, TCF4, HIPK3, ARCN1, UBE2D3, NSD3, TGFB2, DTX3L, TSLIG2, ANKRD13A, NCAM1, PARP14, SERTAD2, TEAD2, ZNF512, IQSEC1, PBX1, COMMD6, ERAP1, TMEM123, NCOA7, ARHGEF3, PTPRD, ADCY9, HNRNPC, IFT80, BCL2, CDH11, CCDC125, MEIS1, LRRC69, COL1A2, SEMA3A, GPM6B, WNK1, SMG6, UBE2D4, SMIM13, ATP5MC2, HMGA2, ZDHHC17, PEG10, PHC1, SLC7A6, EBF1, ITGAV, VAPA, NPTN, ZFTA, BMS1, ZNF529, EPRS1, CUL4B, ATP9B, THRAP3, STK3, RDH13, GPATCH2, LEMD3, FOXO1, USP9X, ENTPD4, SLC16A1, RBL2, TPT1, COLEC12, CD276, FGD1, SLC35A3, PTCH2, STXBP1, TMEM182
